Paper: PMC10031029
Gene lists read by software from the paper's tables and supplementary files (Rummagene). Names were converted to human gene symbols, whatever the organism studied; row order is not kept.

Column: Table_2.docx-0-Gene
Caption: Click here for additional data file
Genes (5): ABAT ADCY1 ADHFE1 GNG7 SLC6A1

Column: Table_1.xlsx-Sheet1-WP_GABA_RECEPTOR_SIGNALING
Caption: A total of 97 GABA pathways-related genes (GRGs) were selected for the research ( **Table S1**)  GABA pathways-related genes (GRGs) were acquired from MSigDB database (https://www.gsea-msigdb.org/)  Click here for additional data file
Genes (31): ABAT ALDH9A1 AP2A1 AP2A2 AP2B1 AP2M1 AP2S1 GABBR1 GABBR2 GABRA1 GABRA2 GABRA3 GABRA4 GABRA5 GABRA6 GABRB1 GABRB2 GABRB3 GABRD GABRE GABRG1 GABRG2 GABRG3 GABRP GABRQ GAD1 GAD2 GPHN SLC32A1 SLC6A1 SLC6A11

Column: Table_1.xlsx-Sheet1-WP_GABA_METABOLISM_AKA_GHB
Genes (6): ABAT ADHFE1 AKR7A2 ALDH5A1 DPEP1 PON3

Column: Table_1.xlsx-Sheet1-REACTOME_GABA_SYNTHESIS_RELEASE_REUPTAKE_AND_DEGRADATION
Genes (19): ABAT ALDH5A1 CPLX1 DNAJC5 GAD1 GAD2 HSPA8 RAB3A RIMS1 SLC32A1 SLC6A1 SLC6A11 SLC6A12 SLC6A13 SNAP25 STX1A STXBP1 SYT1 VAMP2

Column: Table_1.xlsx-Sheet1-REACTOME_GABA_RECEPTOR_ACTIVATION
Genes (60): ADCY1 ADCY2 ADCY3 ADCY4 ADCY5 ADCY6 ADCY7 ADCY8 ADCY9 ARHGEF9 GABBR1 GABBR2 GABRA1 GABRA2 GABRA3 GABRA4 GABRA5 GABRA6 GABRB1 GABRB2 GABRB3 GABRG2 GABRG3 GABRQ GABRR1 GABRR2 GABRR3 GNAI1 GNAI2 GNAI3 GNAL GNAT3 GNB1 GNB2 GNB3 GNB4 GNB5 GNG10 GNG11 GNG12 GNG13 GNG2 GNG3 GNG4 GNG5 GNG7 GNG8 GNGT1 GNGT2 KCNJ10 KCNJ12 KCNJ15 KCNJ16 KCNJ2 KCNJ3 KCNJ4 KCNJ5 KCNJ6 KCNJ9 NPTN

Column: Table_1.xlsx-Sheet1-BIOCARTA_GABA_PATHWAY
Genes (10): GABARAP GABRA1 GABRA2 GABRA3 GABRA4 GABRA5 GABRA6 GPHN NSF UBQLN1

Column: Table_1.xlsx-Sheet1-GRGs
Genes (97): ABAT ADCY1 ADCY2 ADCY3 ADCY4 ADCY5 ADCY6 ADCY7 ADCY8 ADCY9 ADHFE1 AKR7A2 ALDH5A1 ALDH9A1 AP2A1 AP2A2 AP2B1 AP2M1 AP2S1 ARHGEF9 CPLX1 DNAJC5 DPEP1 GABARAP GABBR1 GABBR2 GABRA1 GABRA2 GABRA3 GABRA4 GABRA5 GABRA6 GABRB1 GABRB2 GABRB3 GABRD GABRE GABRG1 GABRG2 GABRG3 GABRP GABRQ GABRR1 GABRR2 GABRR3 GAD1 GAD2 GNAI1 GNAI2 GNAI3 GNAL GNAT3 GNB1 GNB2 GNB3 GNB4 GNB5 GNG10 GNG11 GNG12 GNG13 GNG2 GNG3 GNG4 GNG5 GNG7 GNG8 GNGT1 GNGT2 GPHN HSPA8 KCNJ10 KCNJ12 KCNJ15 KCNJ16 KCNJ2 KCNJ3 KCNJ4 KCNJ5 KCNJ6 KCNJ9 NPTN NSF PON3 RAB3A RIMS1 SLC32A1 SLC6A1 SLC6A11 SLC6A12 SLC6A13 SNAP25 STX1A STXBP1 SYT1 UBQLN1 VAMP2
